Gene lists read by software from the paper's tables and supplementary files (Rummagene). Names were converted to human gene symbols, whatever the organism studied; row order is not kept.

Genes (50): TMEM196 SAP130 TFDP2 RBM26 FAM110A TAF6L GTPBP6 ZNF804A GANAB USP34 HIBADH AKAP1 SERAC1 SSX2IP PLA2G4B SLC9A8 ZBTB43 ARIH1 PDCD7 UQCRC2 VPS13D TAF12 COL11A1 PMS2 GLYCTK CREBL2 JPT2 PPA1 SCAMP5 DNAAF4 DNAJC14 HOXB2 LDLRAD3 FAM151B PPP3CB CES1 ZBTB44 SP140L TAF6 PON2 AFAP1L1 ZNF768 GSTP1 POMP MAP6D1 ATP5F1D NUDT6 ZNF184 TBX10 LGALSL
Column: CAS-115-2947-s001.pdf-77-GLIPR2

Genes (47): S100PBP SOCS6 FAM91A1 RAD21 ERBB4 DDX3X P4HB D2HGDH ISLR2 ZFP36L1 ICA1 ERMAP TCTN2 UBR3 TTL SOX3 PNMA1 OPA3 BBLN PROM2 THBS2 GANC UNC5B POLR1D SUCLG1 ZNF577 ATG2B FTSJ3 UBE2K REV3L TEPSIN ITM2B CISD2 UBA5 XAB2 TCF7 AK1 SETD3 TPPP CHD4 LGMN PITPNM2 STS ZNF852 COL25A1 ZNF106 HAT1
Column: CAS-115-2947-s001.pdf-78-HACD2

Genes (50): RGL3 MUL1 NOC4L NIT2 MSI1 UGP2 ATG9B PRDX5 GLA IDH1 ARLN GALNT3 PSMA2 EP300 TMEM18 TPST1 DCTN5 EIF2D SPIDR HAUS5 PLPBP REC8 NMD3 MSI2 CILK1 SEC22A OPTN ADRA2A PPM1A STRN CDS2 IL27RA NBEAL1 TLN1 PPIL4 PRX EMB LMAN1 PDE2A RP2 DNAJC15 RGMA NCALD GFM1 CFAP263 HMGN4 ELOC QRICH2 CNNM4 OXTR
Column: CAS-115-2947-s001.pdf-79-PPP2R1A

Genes (50): CHST12 TPX2 ARRDC1 TIMM17B TP53BP2 CHDH RNF168 RAB40C C5orf24 SLC22A5 ZSWIM4 MTR RMDN3 ZYG11B SPRED3 RFC4 INPP5E NR2F6 NISCH CENPV HIRA DNLZ STXBP6 NMT2 ADGRL2 PNMA2 GCNT1 GINS4 JKAMP RAB5IF ZNF665 CADM4 PREPL UBLCP1 IRF2BPL RTL10 CACNA1F SP4 UTP20 MORC1 RUNDC3A METRNL RNF130 RMI1 GSTO2 ALKBH5 RTRAF ZNF468 DISP2 PNPO
Column: CAS-115-2947-s001.pdf-80-FAM199X

Genes (48): PSMG1 PIGQ PNISR ANKRD27 TMEM219 STAG1 CHAC1 TIRAP LIAT1 HCFC1 PPP1CB FN1 MBD4 PFKP KLHDC4 ZSWIM5 PTPN11 FIBP ZNF883 TPCN1 MED13 HES4 LRATD2 TERF2IP C12orf60 PAK4 RASSF7 ASB16 CUL5 SRI HS1BP3 TMEM164 DHX8 NANOS1 PYGO2 SYT4 NEGR1 CTPS2 VPS29 RIMS4 HMGCLL1 PLEKHF2 PDCD2L SLC12A7 SSUH2 SPG7 POLR1C PCMT1
Column: CAS-115-2947-s001.pdf-81-PLEKHG5

Genes (51): ANKRD17 HSPA14 PLEKHG2 GSTCD PARL AP3M1 PMPCB CHRNA10 SHROOM1 RBX1 ARHGAP21 ACSL6 PLEKHH2 KBTBD7 STK3 ZFP36L2 HERC4 SH3GLB1 SSBP1 CCDC120 RC3H1 JADE2 HTT TKT RPS19BP1 ALKBH2 ASTN2 ZNF605 LRRC47 C1orf74 RPS14 TBL3 IQCK HOOK2 BLTP1 RAB39A TCAIM PTPN2 POFUT4 PHLDA2 PELI1 ZNF337 BCS1L ELMOD3 SLC17A9 GPAA1 ACAD8 SLC25A43 NCSTN WNT2 GRAMD4
Column: CAS-115-2947-s001.pdf-82-DDX24

Genes (53): KLHL11 LRSAM1 GHITM PGM2 SDHAF4 DHX36 KHDC1 PNN MFSD12 SNAPC3 FOXO1 FBXO21 TMEM91 CDCA2 PYCR1 MRPL58 DYM DHTKD1 ALG8 LMAN2L CNOT7 SLC2A2 SKI ARID5A OPA1 BBIP1 RAB5C OSBPL10 GCC2 ADAMTS2 EFHC1 EPG5 LRRN1 PLCE1 TMEM88 SAXO2 QNG1 AMDHD1 B4GALNT4 POM121C COX5B TRAPPC2 TSR2 GDF15 CCDC12 ZNF408 ALDH2 DENND10 RNF112 RAD17 UBE2O CFAP418 VILL
Column: CAS-115-2947-s001.pdf-83-TPI1P2

Genes (47): DIS3 PLAAT3 TOMM34 RYBP PHC2 MICU3 TMEM14B SIRAL2 NCOA1 PPIA PNKP ST7L APMAP FANCB HADHB RERE C2orf76 GOLGA6L1 FAM161B MSS51 RECQL PURG PSMG4 ZNF22 MMP15 CYB5R3 INSL6 ZNF699 SNRPD1 LRRC45 ZNF532 PRR13 WDR36 ABCA1 CUEDC2 BMAL1 EMC3 PTGIS IRAK3 BAG4 ARFGAP3 TMEM129 RNF20 TUSC3 RHBDD1 DOK3 SUMF2
Column: CAS-115-2947-s001.pdf-84-CDK5RAP1

Genes (49): TSPYL4 SLC26A6 ARFGAP1 LRRC26 GZMM WDR90 TRIO MRPS2 SLC35E2B CTSC ANO8 SENP7 ATL2 SFT2D1 SLC6A13 LYSET SETD1A CASK TBC1D31 ARL14EP CD276 NRXN3 KIF3B SRRM5 ZKSCAN2 LHFPL4 CCL20 MRPL40 ARL5A PUS1 UBXN2A TLE3 TAF9 RIPPLY2 APOBEC3D ZCRB1 EPC2 BMI1 ZNF675 PLEKHG3 YWHAE TKFC CEP104 MYO16 CTDNEP1 ABCG1 NSUN7 EFCAB13 MGMT
Column: CAS-115-2947-s001.pdf-85-ZNF616

Genes (52): RALGAPA2 ZBED8 BEX4 F11R LAMP3 CDK12 SLCO1A2 TET1 ACTMAP EEF2KMT PHC3 SLC2A10 SHPK COQ8B WDR11 PGAM1 ATP5MG CCDC86 SLC29A3 ADO CMTR1 ATP6V1G1 SCRN2 MCM6 ZFAND1 ABL2 LIMS1 COA3 RRAGD GRK2 WBP4 SVEP1 SMIM14 TDRD9 MAGEB2 GHR SHBG FAT4 GINS2 PI4KA GTF2H1 NPPC ING1 MAP3K6 HMG20B MFSD11 MLNR RANGRF FAM3B ZNF10 NADSYN1 CYSTM1
Column: CAS-115-2947-s001.pdf-86-MGA

Genes (41): TSTD1 MRPL42 ABHD4 GALNT8 C16orf46 NCBP3 EXOSC5 RASGRP1 FEZ1 WWP2 SLU7 CLEC18B SLC44A5 CIAO3 OAZ1 MUS81 EXOSC10 TEX14 FBXO32 UBA6 LARS1 SLC45A1 COG7 RPL30 IDH2 SLC71A1 FDXACB1 EOLA2 ZNF593OS PRKD3 SELENOW KLHL3 RSL24D1 ZNF557 MVD SUDS3 RNF114 NFE2L1 PSME1 GALM TGM2
Column: CAS-115-2947-s001.pdf-87-KLF8

Genes (46): LAMA4 PDLIM2 RFX7 MDM4 AFF4 IFTAP CXorf38 ARRDC3 DNMT3B KCNH7 POLR2A GNPAT SNX12 CDC14A ANTXR2 NDRG3 RPL7L1 NECTIN2 C4A SAMD5 KLHL42 ATP5MK CCNB3 PGD SIPA1L2 STAM DNAH3 PTPRM CNIH4 USP44 GLMN RAB23 PSMB10 NUB1 CFL2 MKKS CAPRIN2 FBN2 FAM204A NCBP2 DUSP1 IGSF11 SERPINE2 COQ3 CLSTN3 SAT2
Column: CAS-115-2947-s001.pdf-88-SOX21

Genes (47): SLC60A1 PIGF BACH2 PARN RAB2B TMEM11 SPDYE1 BBX RIN3 MAP1A SIAH2 TRPM2 FKBP15 TCTN3 LYPLA1 IFRD1 GARIN1A RPL10A KLHDC8A CAMSAP1 SRM UBE2L6 KIF11 IKBKG GPR153 PRUNE2 BAP1 ENTPD7 DENND6A DMKN PBXIP1 SNX30 TLK2 TBC1D17 DDX46 DGLUCY TOMM22 CEP57 GLS NPIPB5 KDELR2 EGFR RIPOR1 PNPLA7 CEP250 FER GAN
Column: CAS-115-2947-s001.pdf-89-GDF11

Genes (50): NDFIP2 TCEAL5 NSFL1C CREB3L2 CMTM7 ZBTB22 ARPC4 SIPA1L3 IFIT2 RFC2 APLN CYCS PDGFC ZNF606 RHOT1 NCAPD3 SP110 NDC1 CACNA2D2 FAHD1 DLGAP4 FAM168B SLC25A24 ASPSCR1 FAS STK4 LHB FBXL19 RNASEK MIER2 CALCB TMEM39A RCAN3 THNSL1 NAA50 HDAC3 IFT74 BTBD3 NIPA2 PRMT2 HINFP GPRC5A IZUMO4 MAP2K4 LIN7C TRA2B MXRA7 KNTC1 MGME1 DEF8
Column: CAS-115-2947-s001.pdf-90-CDK7

Genes (41): POLD3 PSMD8 PACSIN3 BRDT ELF1 FAM9B TRMT5 RNF126 INSIG2 TMEM170A ABHD3 SBF2 HDAC6 CTTN TRMT11 IL17D IFT46 GOLGA2 GARS1 HBEGF TRNP1 NCOR1 RBMS3 ZNF250 IFT54 HPGD CERS5 KATNA1 GNPDA1 CTDSP1 RHOB ADCY9 RUVBL1 XKR8 CHRDL1 BMP7 IMP3 RPS20 PLA2G4A NUP188 SPRYD7
Column: CAS-115-2947-s001.pdf-91-SUSD6

Genes (43): PRRT1 RBFOX2 NMB ZSWIM6 POMT2 LPAR2 CHP1 TANC1 CDK2AP1 SEPHS2 FBXW8 STARD3 RAB8B IGFBP4 ZNF217 AGBL3 SLC35A5 RNF2 ADIPOR1 ITGB1 SCAMP1 NHLRC2 RPE TXNDC16 EXT2 SOX12 DCXR STOML2 CNKSR2 CFAP20DC SKOR1 EPB41L5 ZBTB47 LYSMD4 HPS3 INSYN1 KDM1A RIT1 ATP11B C5orf34 RNF141 ZNF418 MAP3K1
Column: CAS-115-2947-s001.pdf-92-FGF10

Genes (49): SLK ENOPH1 SYN1 DAGLB KIF3A DPH5 SARS2 ATXN10 KMT2E RNF19B SAXO5 ANKRD23 PFDN1 C21orf91 IFITM10 SNAI1 ZNF507 RXRA ZNF273 TRAPPC1 DIAPH3 PACS2 DDRGK1 MTFMT FBXO16 HAUS1 CHN1 FMNL3 TNFRSF1A ATG16L2 BCL7C ZNF155 TTC7B CPSF1 LURAP1L ZNF700 FAM76A PELI3 MRPL21 ACRBP VAX2 HSPB2 RALGAPB PCDHB15 ANKLE2 DDX51 TCEAL4 ZNF528 COPB1
Column: CAS-115-2947-s001.pdf-93-SPRYD4

Genes (51): LSS ZNF420 HSPB1 ICA1L H4C5 CEP192 KLHL35 LGALS8 PRKD2 ERCC6L RTN4RL1 CELF1 TUSC2 EPB41L4A PNMA8B TYMS ELK1 TYW1B ARHGEF6 BORCS8 CIMAP1B WHRN CCDC91 SAPCD2 POT1 CARD19 ASAP1 PRKG1 CMYA5 ADPRH RRAGC POLR2K KIFAP3 UBE2N P3H2 MAFK SPTBN2 NT5DC3 FZD3 FRMD3 ACADM SSNA1 MUTYH ELP4 SAXO4 ARHGAP42 ULK3 INO80E INSIG1 TP53INP1 ZNF213
Column: CAS-115-2947-s001.pdf-94-CD82

Genes (50): TIGAR TMX4 KLHL4 MYH1 TMEM258 ZNF688 HIF1AN ACAD10 ANGPT1 PCSK7 WSB2 C6orf62 ILF2 HYAL1 EEFSEC TMEM50B NECAB2 PODXL2 ADGRB3 JUN BUB3 SMURF2 CCDC121 C8orf88 ZFTRAF1 RAB27A CORO2B THUMPD3 ZBTB35 NDUFB8 EMILIN2 ZNF428 POR DCTN2 CCDC9 MPPE1 NFKBIL1 DOCK11 RPS6KA3 PRPF8 DPP10 DESI2 RETSAT SEC13 FAAH MORF4L1 PRDX2 NADK FAM20B DDX17
Column: CAS-115-2947-s001.pdf-95-MARCKS

Genes (42): ARL13B NOD1 BAG2 PCYOX1 TFAP2E GPR176 SRP54 FLOT1 ANKRD36 KAT6B ZNF736 RAB11A LTN1 WRAP53 ZKSCAN7 GGPS1 CLIC6 ZNF2 FGFR3 ATXN2 FBXO15 MRPL43 AP3D1 KDM5C PSMD14 RSRP1 DLG5 YTHDC2 KLHL20 FAM32A MARF1 FAF1 TSNAX MIA2 MAP4 TSNARE1 RETREG3 KIAA1191 DBF4B CCDC85B DNTTIP2 TPM4
Column: CAS-115-2947-s001.pdf-96-FAM90A1

Genes (49): EDIL3 EIF3I PET100 ADAM8 KLHL26 ZNF786 FLCN DDX52 GALNT12 SMAD1 CZIB RPL13A AHNAK VCAN GGN MPG FAM219B HARS2 DGAT2 PAIP2B VPS18 C19orf25 CTNNB1 RETREG2 NUP85 PDE7A LHFPL2 PHKG2 MAGOH SYPL1 PACSIN2 CDV3 SOX6 ZGRF1 ARHGAP10 RAD54B MRPL52 STRIT1 ANXA2R CDK16 DNAH8 OTUD7B MCCC1 NOM1 EFS MINAR1 GDPD5 SPIN2B MARS1
Column: CAS-115-2947-s001.pdf-97-SLC25A32

Genes (46): TBP EFNB1 CD4 CEMIP FGD1 PPP1R16A XRRA1 FAM184A VSIG10L TAF5L GABRQ TBC1D30 TNFSF12 ZDHHC2 SYTL3 PRDM10 KDM2B ZNF556 SLC25A37 LETMD1 CTXN1 SAR1B CDKN1C ST8SIA6 COX7B SZT2 C15orf40 DDX55 IL18BP ZNF157 ETV2 TLE6 PRPF38A PAIP1 PLS3 DNAJB1 NDUFAF4 CFAP96 UFM1 MSH2 DMRTA1 ARMCX5 ADORA1 HNRNPU TRAF4 PTER
Column: CAS-115-2947-s001.pdf-98-CALB2

Genes (49): RAB26 RPS18 FNIP2 BRMS1L ZNF354A VWCE UNC5A XPO4 RPL22L1 RBM44 BRI3BP WBP1 EIF2B1 FRY UTRN MRPS21 PSMB2 EPS8 ZNF492 CDK11B JOSD2 CFAP144 PGBD2 ZNF827 MPI TRANK1 GABPA EIF3K LCMT2 TCOF1 CHM RASSF3 CSPG5 LMNB1 NUDT15 PEX7 ARPC3 ZNF708 MEA1 DYNLL2 MUC20 CCNL1 ZNF541 IMMP1L SARDH TYRO3 GPAT4 STRAP TPRKB
Column: CAS-115-2947-s001.pdf-99-TRIB3

Genes (47): ZMYND8 MET CIAO2B SIMC1 TMEM182 RGL4 FAM78B NUFIP1 MOGS TCHH RPL35A KIF17 PITPNA PRR16 RNF227 EIF2B5 SPRTN ADAMTS7 PLEKHA3 KLF5 ZNF282 PPM1G ZNF696 C22orf23 PIGB INPP5A PRR7 WDTC1 PIGO AGAP4 PDIA6 COX5A SOAT1 ITGB3 GCK MMP17 CBARP GPNMB ZC3H13 CPTP VPS37C ANAPC11 RRAGA POLB EAPP MSH6 NTS
Column: CAS-115-2947-s001.pdf-100-MBD2

Genes (51): TRIM47 SH3KBP1 PCM1 CGN ERMARD L3MBTL1 PDCL2 ADH5 KIFBP VPS36 ZNF76 ZNF638 FGF5 STK11IP HEMK2 PRMT9 BRIP1 IHO1 MPP1 YIF1B COL9A2 SUSD5 PTPRG PORCN PITPNM1 U2SURP MAP4K3 MRPS14 MAGEA9B GABRE BYSL KIAA1958 SIRT1 DCUN1D4 ZNF823 PELI2 CFAP92 DLAT PSMG2 ZNF287 MANF UQCRQ RPS10 KCNAB2 ACTL10 NKAIN2 OLFML2B DNAH7 SPDL1 PCGF2 NXPH1
Column: CAS-115-2947-s001.pdf-101-KIAA1328

Genes (49): SAMD8 HOXB5 CTBP1 PIAS1 PCNX4 TSPAN9 CNN1 EIF4E3 PPCDC BMS1 ARID3A FSCN1 GALNT11 ADAMTS3 SUGCT HSPG2 CDK5R2 WDR35 MIGA1 SNRPF TCF25 PHLDB2 TRAPPC13 PMS2 ATP6V1D C2orf81 SMG7 CHRNA5 ODAD4 PKDCC POLR1A UBR1 POLA2 SLC25A39 KDM3B CDC26 LFNG CHKA IQSEC1 TRIM21 RPRML HAS3 GNPTG NDNF CHPF USP2 PRPH2 MCUR1 FSD1L
Column: CAS-115-2947-s001.pdf-102-COX6B1

Genes (41): ARHGAP32 FBXL14 PHKB HAPLN1 HSCB AAK1 SLC39A4 ZSCAN31 H2BC21 SLC45A4 NRG1 NFIB DLC1 LYRM1 NRARP SRA1 FKBP5 CTHRC1 DCP1A LIMD2 MPRIP MND1 ORC3 NDRG4 BET1 KNSTRN ZNF414 HPS6 C12orf43 FMNL2 ATP5PF DGKQ PLA2G4C CILP HMGXB3 TOLLIP ROR1 ZBTB26 TOR1AIP2 PUS10 RALY
Column: CAS-115-2947-s001.pdf-103-ERF

Genes (49): KIF5C GDE1 USP4 DCPH1 RTL5 SMIM13 STEAP3 COX16 TARS1 AMER1 PNO1 HNRNPA1 ZER1 SLC9B2 PIAS4 CLPB NOL3 CC2D1B LRFN1 SLC2A4RG MRPL38 FILIP1L PLCG1 OTX2 MAPK14 MSL3 ATG13 TRIM65 RSPH1 NEMF ORAI2 FAM50A TAB3 ZNF74 SLC1A1 PRSS23 TADA2B DKC1 MSANTD4 WNT7B DEMA1 EPS15L1 CAMSAP1 PCBP4 DCTPP1 ISG20L2 FAU SLC25A17 RGS9BP
Column: CAS-115-2947-s001.pdf-104-HMBOX1

Genes (54): SOCS7 COX15 GON7 FAM177A1 DMAC1 GRIA2 MAST3 CDR2L GPATCH2L RBM14 BCKDHB RBM27 AP5M1 MAML3 ZNF227 IWS1 WWP1 GPS2 PEA15 TMEM131 EPS15 LRRC37A2 EVC2 PRELID3B TRIM26 BRSK1 CD68 NUMA1 GEMIN5 DUS1L PRDM4 SPAG17 CREBZF ADAMTS1 PCOLCE DVL2 SHKBP1 CDK8 HOXC6 PNRC2 EGR3 BORCS5 CHD1L MIER3 ELAVL1 CLCN3 FUT8 HTRA2 TWF1 ZNF485 WBP2NL CEP85L HNRNPA0 DDI2
Column: CAS-115-2947-s001.pdf-105-ANKRD10

Genes (49): RPL13 ZNF615 MXD4 TOP3A SNRPD2 CEP97 MYADM SELENOK UQCC2 ARID1B WDR5 SPSB2 GTF2IRD2 GNS RPL3L CDH7 SH3BP1 PLSCR1 GCH1 DYNLRB1 NAV3 PCYT1A PTPN23 KIZ ASCC1 C1D GPX1 CBX3 SLC75A1 GABRD STAT5A CD226 ANKRD6 RABGEF1 GRIN3B GLI3 SFSWAP TSPAN6 EPHX2 TAF13 ADCK1 ZCCHC18 CDK6 NEDD4 COMMD7 CLYBL ZNF707 GTF2F1 CSRP1
Column: CAS-115-2947-s001.pdf-106-LOC11226

Genes (46): FLNA TCERG1 SMIM8 RPA2 NRM ZNF572 WDR46 PACSIN1 COPS7A POGK ARFGAP2 PRRC2C XRCC6 TMEM167A ANAPC1 SIDT2 GSTM2 RAB1B PCNP NXN KIF13B SEZ6L RAB11FIP3 PCOLCE2 FH ASPDH LRRC34 LCOR VPS53 ITGA7 PRKAG1 RPSA XCL1 ADAD2 MTCL2 TOM1 SHPRH CALM3 PRAF2 ZBTB6 RPL32 CBY1 CCNY OCEL1 MRPS26 CDKN2AIP
Column: CAS-115-2947-s001.pdf-107-ARMC1

Genes (48): LIPT1 ZC3H15 RBCK1 ASAP3 NR5A1 EEF1B2 SH3BP2 CSK TRPM4 TMEM139 UBE2Q2 USP19 CCDC167 FBXO2 TULP3 VAMP3 UFD1 AFAP1 CCDC92B NFATC2 GNA11 EBAG9 CYP2U1 ARSG CDC42BPG CCNC SYTL2 SCPEP1 EIF4EBP3 TUBE1 CRACR2A CPLANE1 ATRX KPNA2 SNAP23 ARHGEF3 CSDE1 ASB8 EXOC3L1 ACP6 RTN2 TEX15 RND3 PARP16 ZNF230 RACK1 CABIN1 RFTN1
Column: CAS-115-2947-s001.pdf-108-ABAT

Genes (44): MMAA ARHGAP35 FAM171A1 PCNX3 PSMB5 MYH10 BFSP1 KAT7 NDUFA5 PRKCH BSCL2 MTF1 PRDM11 SYT12 EFHD2 FIGN NICOL1 CUEDC1 COG8 IFT52 CISD1 NXPH4 PRSS41 BICD2 POLR2D TXNDC15 DNAAF9 MAGEC2 DENND2B KPNA1 RPRM PLEKHM2 RPAIN KLHL23 NSRP1 SLC37A3 PAN2 ULK1 ATP5MF ZNF14 NBPF19 PEX12 TRMT44 RTCA
Column: CAS-115-2947-s001.pdf-109-SYT11

Genes (45): SLC9A1 HLA-E ALX3 MSTO1 EHBP1 HRH1 TMEFF1 CACNG4 EP400 TMC2 MTMR4 OSTM1 PDXP IRX3 FBXO44 ATP6V0A2 PNLDC1 NCAPG2 HERC6 TACC1 ZNF727 RNF38 HOOK1 RAB34 SEMA4B SPAG7 MRPS10 LRRFIP2 IRAK1BP1 USP38 CAPN12 MIS18A CREB3 CPNE2 NRROS COL18A1 CRIP1 LSM5 BOD1L1 FAAP100 STX10 NOSIP CRIP2 RIOK2 RWDD4
Column: CAS-115-2947-s001.pdf-110-HEATR6

Genes (47): RAB32 STRIP2 PODXL CALHM2 SNURF MACROD1 SMC1A MICA TTC13 SANBR IQCE RNF138 GOPC FBXW7 TIGD3 PPP1R3E SIVA1 RAD51AP1 DENND10 ZNF703 UBQLN4 TAGLN ATG12 NFIA IGF1R SIK3 SLIRP MGAT3 MTERF4 REX1BD SPTBN5 RNF167 RP9 GPR19 DPH1 SULT1A1 RC3H2 UBALD1 KCTD5 FAM3A RCN1 KCND1 DRAM2 FHIP1A SDSL FBN1 TMEM179
Column: CAS-115-2947-s001.pdf-111-KHDRBS3

Genes (43): ACOT9 GGACT APH1A MSL1 CPED1 ATXN1L PLCXD1 SLC16A2 SCARF2 SF3B5 DBR1 ERMP1 SLC38A2 NFX1 GGCX GALNT16 SSH3 AP3S1 RNF7 SERTAD2 CHD5 PM20D2 ATP8B2 CNDP2 DLL3 FBXO30 CAVIN2 FAM53C OAT SLC25A45 ELL C11orf71 OTUD6B TCTN1 RUFY1 UBAP1L DKK3 PAFAH1B2 MIX23 ADPRM GSS LZIC ETNK2
Column: CAS-115-2947-s001.pdf-112-RPS9P4

Genes (45): ARHGAP33 MESP1 PIK3AP1 ENDOG GTPBP3 MCEE SLC6A15 TMEFF2 WDR55 ALDH6A1 H4C8 CEP19 MGAT4A PNPLA3 PLA2G6 RPA1 SLC4A1AP EXTL3 DYNLT2 FLT3LG PLPPR4 ITGA2 FAM222B SGF29 ZNF397 GDAP2 CCDC66 NUP153 PACS1 LMO7 FNBP1 ITGA3 IGSF8 ZNF579 H2BC12 IGSF1 RNF125 PRPF40A RSBN1 CEP164 XPO5 SLC25A19 DUSP14 PRKRA TMEM102
Column: CAS-115-2947-s001.pdf-113-CTNNBIP1

Genes (50): SMC5 PPFIA4 MMS19 PRIM2 TYW3 PARP14 R3HDM2 GRWD1 NUMB SYBU HEATR3 AIFM1 DGAT1 CENPN PRDX6 FAM3C CDC6 SRSF10 YKT6 TRIP4 GRK6 MSRB3 SERINC4 NDUFAF7 TRADD SUGP2 NCEH1 RBFA ZNF644 TMEM138 SEMA4F GHDC ELP6 UTP23 ARFRP1 NR2F1 FGL1 SMIM29 RGS5 RAD54L2 TRABD2B SLC35D3 NAGK NBEAL2 PRADC1 PSPC1 ACSF2 ADCY8 SNRPA1 CEBPZOS
Column: CAS-115-2947-s001.pdf-114-PDCD2

Genes (45): AXIN1 H3-3B PPP2R1B ATP7A WDR48 GOLGA8O CIB1 PHF3 MANBAL DDHD1 CAPS2 DUSP7 PRRG2 DAB2IP MMGT1 MYO19 RNF212 TMCO4 LSM3 SPON2 RPS3 UBE3D SLTM ZBED3 AQR GOLGA8R OSTC SLC16A13 DNHD1 XPNPEP3 UGGT1 PRPF31 KAT2A ROM1 DONSON CACNA1G POLD2 SLC8B1 ELOVL4 KCNJ15 AGER KIAA1549 HMGCS1 ZC3H8 IFI27L1
Column: CAS-115-2947-s001.pdf-115-DHX9

Genes (47): SAP30 VAPA BCCIP NUDT12 ADGRL3 ZNF229 MELTF WIZ RAD18 SLC25A26 FBXL12 TBK1 MTA3 CUL7 SACK1D TNFRSF14 PRDM2 UBE2V2 FABP7 ARHGEF26 OAZ3 LRCH2 ETV4 DEDD2 PEX16 GLE1 COPG1 COL5A2 PPIL3 URGCP GNPTAB MLST8 DUSP15 ABCF2 CHST11 TRIM41 ADAM15 LYAR POMT1 CDC42 HDC BCL6 PRKX CPEB1 OSR2 SGSH DUOX1
Column: CAS-115-2947-s001.pdf-116-ZFP36

Genes (47): MRRF CYB5D1 NEK9 TCEAL9 MEX3A MZT2B TAFA2 KLHL27 CENPO L1CAM ZNF667 GATA2 BICRAL SLC2A4 C1orf21 TIMM8B RCC1L MYL12B SCN5A GNL2 SERHL2 NOMO2 ADAT3 ECM1 VSIG10 S100A13 DECR1 CYP27A1 YARS1 FIZ1 SREK1IP1 SGTA KLK14 NLRP2 HELZ2 CAVIN3 HS3ST2 USP6NL PIMREG CRACD SNAPC5 AFG2B ESCO1 IER3IP1 STMN1 C10orf88 FOSL2
Column: CAS-115-2947-s001.pdf-117-CKS1B

Genes (47): AOC3 ANKS1A DHX15 REXO2 ABRAXAS2 CPT2 DLX1 FASN PRDX1 RDH10 PRKAR1A RNFT2 NAF1 ZNF568 CASZ1 GPATCH1 USP9X CLPP MFN2 TGFBR3L LDB3 TPTE DPCD L3MBTL2 PTPN18 SRPX ERBIN MASTL ORMDL2 IMMP2L CADM1 SNX14 UBB MROH6 HECTD4 AP3B2 PLAGL2 C9orf78 PREP PSME4 KIF9 DTX3 PCK2 SEC31B SPRING1 FAM228B USF3
Column: CAS-115-2947-s001.pdf-118-LOC10798

Genes (46): RRAGB ETFBKMT PPP1R1C UTP15 DDX20 UBE2I UBXN6 SH2D6 NCKAP1 PRRX2 FAXC ALPK3 ATMIN CTU1 ZNF23 TTC39C MT3 FAM81A ARF1 YWHAQ IRS2 DPYSL5 SSBP4 SH2B2 ENHO ZUP1 SPAG5 VMA12 RHBDF1 BTN2A1 STRADA ZNF501 FAM124A MYO10 PDGFB MOK XPO6 PARP8 CLASP1 DOC2A BZW2 ZNF766 ECEL1 IQGAP3 ZFP30 PPIL1
Column: CAS-115-2947-s001.pdf-119-RIN1

Genes (43): SOS2 YIPF3 TMEM131 ZNF789 NSMF ERICH1 CNTNAP1 NDUFS8 CDC37L1 CETN3 RBM12B RNF4 VTI1A INHBA FARS2 KIFC3 GLDN KMT5B TINF2 MAGI3 LUC7L ZNF627 GFRA1 ANGEL2 STC1 YEATS2 NR2C2AP TM9SF4 NUP155 MTM1 DMAP1 GAB2 FAM120C SCG2 CRACDL SNX27 KDSR ZNF480 C1orf216 PKP3 VPS37D SETDB1 GCAT
Column: CAS-115-2947-s001.pdf-120-LOC10537

Genes (41): CABLES2 METTL2B BOLL CASKIN2 FBXL5 TUBA4A RNASEH2C PDE3B BHLHA9 TMEM187 ZNF253 GADD45A FUZ H2BC8 HNRNPDL CDK5RAP3 LINGO1 ZNF211 LYPD5 NRTN N4BP3 TFG BDH2 CTSH FDX1 DICER1 ARFIP1 NTNG1 PTPRB IMPA1 WAPL ZMYND10 G3BP1 SPEF2 TMEM265 BARX2 SRSF2 SCN3B SNX13 ACSL4 MAPDA
Column: CAS-115-2947-s001.pdf-121-RNF215

Genes (50): CGGBP1 COA4 YTHDC1 IL15RA TNPO2 PBX1 ENKUR RNF150 CENPB PABIR1 DTWD1 SPTLC1 KIRREL2 RBM45 C9orf72 PSMD7 THSD4 DLD ABHD17C EGR2 KIN METAP1D PBK RANBP10 ISCU IRAK1 INO80 FZD5 C8G UFC1 SNX3 ATP6V0D1 ZNF611 SCRN3 ZNF181 SLC9A7 PLEKHG4 ARID3B NCK1 ZNF81 GEMIN2 RPS16 CRTAP FAM53B RABGGTB ZNF724 NDUFC1 ST7 NOS2 GAB1
Column: CAS-115-2947-s001.pdf-122-RN7SL657

Genes (44): ALG9 NPIPA5 AIFM2 CHMP2A PCIF1 PDE5A AGPS GNB1L SEMA3G AGBL2 SLC27A5 ATAD1 F2RL3 TNC ASPNAT GADD45G SERINC5 MIOS ANXA9 SS18 SEC24C ABCG4 COL12A1 TFB1M RARS2 EMID1 ROBO1 MICOS10 VPS13B PIAS3 TBC1D19 RABEPK SAP18 LYST CORO1B ABI1 PSMD9 AP1B1 YARS2 TXN2 TAF4 PHLDB1 LRRC4C P3H3
Column: CAS-115-2947-s001.pdf-123-ATP6V1B2

Genes (45): MYO5A RASSF4 NBPF10 HELQ SCML1 ZNF624 TFPI2 SFRP4 SPC24 DNALI1 KASH5 TCF3 VRK1 EFR3A VPS35L MAP7D3 PSMD1 TUB CD248 CAMK2G DHX32 TRIP6 XKR6 MED10 ZNF174 FADS3 TAOK2 RAB21 BHLHE41 ZFYVE21 KCTD3 TEC FMN1 CASP8 EID2B TMED5 ASB3 MICU2 AHNAK2 TMEM63C ZNF224 RHOBTB1 VPS54 ALDH18A1 MACIR
Column: CAS-115-2947-s001.pdf-124-CLDN18

Genes (45): GMCL1 B3GNT2 CMC2 SBNO2 CHST10 ENTPD5 PWWP3A CCDC186 USE1 TIMM10B KIF21B COQ7 CPNE9 CCNE1 BBS12 ZFYVE9 CENPE ALDOA PHPT1 SERPINE1 ME2 RSAD1 TCF7L1 C2orf72 JAK1 TRAPPC11 IFI30 BTBD8 RAD54L ZNF292 PBDC1 WDR13 TCEAL1 ZNF625 NAPSA ZCCHC8 CYP2S1 CCDC57 DNAJA1 IL17RC RPL11 PKP4 STC2 SECISBP2 HSD17B11
Column: CAS-115-2947-s001.pdf-125-TOP2B

Genes (44): ARSA BABAM1 KDR LRRC20 ZBTB4 LONP2 ERCC4 AUH HLA-DMA TTC32 SEC11A CEP68 SERPINB6 SLC35E4 MIPEP H3C1 FBXO41 MAPK3 CFAP95 POMGNT2 CEP20 SARM1 PHB2 C2CD2 RFLNB SPPL2A CAMK1 ZNF566 SLC43A1 DIP2C SPRED2 GAL3ST4 CDKN1B TRMT112 FIBIN RBMX CYP4V2 FAM114A1 UBE2J2 TRIM6 MOCS1 TCHP GIPC3 DOCK9
Column: CAS-115-2947-s001.pdf-126-USP25

Genes (48): PFDN5 CYTH2 LAMA1 GLYR1 ZNF800 NR4A2 ITPR3 LSM14A KLHDC7B RCAN1 TMEM256 ANKRD45 ZNF559 WDR44 SOWAHC APOLD1 TGFBR3 LGALS3 RABEP1 DSTN SLC35D4 DHODH SLC7A2 ALKBH7 FBXL8 ARHGEF39 SELENOI TTC21B SH3BGRL RRP7A VWA3A NIFK RIMS2 SETD7 TRO TTF2 ALCAM TMEM8B CSNK1E TRIM23 CHCHD5 RFC1 ZNF221 ZBTB5 FAM174A DQX1 UBE2E3 GUCY2C
Column: CAS-115-2947-s001.pdf-127-LOC10537

Genes (45): CTCFL TXN KCTD20 CMTM3 DCTN1 SATB1 DPYSL2 GGA2 NFATC3 TASP1 DTD2 C22orf39 ASCC3 FCHSD2 BEX2 USB1 CHLSN MAP3K15 HAS2 GABBR1 ACOT11 SYNM ESR2 DNM1 ZDHHC21 SERPINI1 RARRES1 SFXN4 ERAP2 VDAC1 HAUS4 PCBP2 NSF CLK4 FBXO45 TRPV4 CRIPT TNXB CYLD WDR53 RNF157 FNBP4 SCAP MAGI2 ZFHX3
Column: CAS-115-2947-s001.pdf-128-SLIT2

Genes (46): RSPH9 CTDP1 HPCAL1 PYGB GRPEL1 SLC35C1 SUN1 ZFP64 ARHGEF17 ADAMTS6 BATF3 AMY2B SNTA1 TTLL13 SSR1 TMED4 HSF4 COLGALT2 MLLT11 CASTOR2 TUBA1C FHL2 UBE2E1 SPCS1 CLMN POU6F1 NHEJ1 ADAM10 CNIH3 CKS2 MXI1 GRIA4 CCDC150 HSP90AA1 TET2 MED17 CTDSP2 DLG1 MUC16 ARPC5L AKNA MTA1 CAPN3 NT5C WDR4 RAVER1
Column: CAS-115-2947-s001.pdf-129-VPS13B-D

Genes (41): ZNF808 CDC25A ATG2A DOC2B FAM234A UNG WDFY2 ZNF235 YBEY HID1 OTUD4 UBE2T SAMD10 EXOC7 CIAO2A ABR CYREN SPIN4 MTHFS PPIP5K1 CLDND2 SDHA HILPDA ROCK1 SUN3 PTPN13 FBXO31 PEG3 RND2 CCAR2 SLC67A1 PARS2 SAR1A NCK2 ABCD1 ATG14 LRCH4 MPV17 TPI1 SGMS2 HELLS
Column: CAS-115-2947-s001.pdf-130-LINC02864

Genes (48): ZBTB14 FBXL3 KDM2A DZIP1L SLC19A1 LDHD CCDC106 PPP2R3B ZFP57 POLDIP2 FAR1 STK33 RTKN2 KRIT1 LPCAT3 ACOXL CYB5D2 THEMIS2 RBM4 ECH1 FBH1 SPTSSA DUSP28 LAMC1 DENND4B ZNF610 CIDEB NGFR CKM RANBP17 RFT1 NEU3 UTS2B SMIM26 TBC1D9 MYD88 RIGI UBE2J1 TAFA5 MAP2K2 ADSS2 PLEKHM1 UBE3B TOMM70 RBP5 FAM120B OSTF1 H3C3
Column: CAS-115-2947-s001.pdf-131-C2orf16

Genes (45): ANP32E INPP5J DRAP1 FAM181B IFT88 IQCC EOLA1 ATAD2 ACAA1 ARHGDIG TGS1 MTCP1 A4GALT TPBGL IFT70A PAGR1 TCF12 CBLN1 SLC26A2 KIF23 ACOT4 GPBP1 TICRR ZNF256 PTCD2 PUM3 RALB CCDC74A CCDC25 RAB38 TMEM51 HOXC5 ALG10 DNAJB6 CHMP1A VCX3A TRAPPC4 DISP3 ELOA CHD2 DPM3 TSC1 SCUBE2 ANKRD40 PRELID2
Column: CAS-115-2947-s001.pdf-132-C4orf46

Genes (46): SH3RF1 NAALADL2 EXT1 PDXDC1 EPCIP CSAG3 NFRKB SCAMP4 ZNF503 ERI1 CARHSP1 HSPD1 SCAI IRF5 ZNF548 C10orf143 ARMC5 COL6A1 NPPA FOSL1 TMEM87B PDHB AVIL BANP SNX2 RNF220 CCDC85C NTAN1 B3GNT5 CDKN1A ZNF765 SYP GFOD2 HMX3 MKX FBXO46 DNMBP SPRYD3 RBM43 GRK5 PLOD2 BDP1 AIMP2 CYP2D6 TMEM175 MLLT10
Column: CAS-115-2947-s001.pdf-133-DPEP1

Genes (48): AKR7A2 CEP170B LRRC37A3 SOX17 SUMF1 F3 MRPS23 DRG1 RBM38 UBE2H ZNF835 TM2D1 TRPC3 MAST4 PLEKHM1 B3GALT1 MYL5 BICD1 EML3 XRCC2 SWAP70 MYEF2 MALL SLC37A1 CKAP2L ZNF394 ABHD6 POLR2C FBL REXO5 DDN DMAC2L NUTM2D SARNP SCN8A TENT5B CAPN2 SEZ6L2 MYO1D MACO1 DNAJA2 CKAP5 PLPP6 GMPPB FRG1 POLM URI1 U2AF1L4
Column: CAS-115-2947-s001.pdf-134-NDUFV3

Genes (43): POGZ CRK CLIC2 USP22 FUBP3 RIDA TP53TG3D ZMYND11 FGD4 NOTCH4 RAI14 PRICKLE4 REV1 HGS BCL2L1 PPP2R2B RAB6B AP2A1 MAP3K9 GLB1L KANK2 TUT7 PITHD1 POLD4 MRI1 RUMY3 LIG3 RPF1 NPTXR NOCT CCDC47 S1PR1 LRRFIP1 SOX5 RRN3 TCF7L2 ABHD16A SLC52A3 FRMD1 RNPEPL1 MFAP3L MAP2K1 VWA7
Column: CAS-115-2947-s001.pdf-135-EVI5L

Genes (42): HECTD1 KIAA0232 H3C10 FN3K SPART LIMA1 TRAPPC8 CLEC18A ABRACL BRMS1 RPL18 CASKIN1 MAIP1 MED14 UNKL NAPG NFATC4 EPB41L4A PUS7L TCERG1L STARD3NL BTD PTAFR ADCY3 KIF18A TAF1D PAM ORMDL1 FEM1A G6PD ATP1A3 USP42 NCBP2AS2 ZNF444 ZNF551 TRAF5 TNFAIP1 SIPA1L1 ANKRD26 YIPF6 HSPA5 EIF2AK3
Column: CAS-115-2947-s001.pdf-136-HES1

Genes (46): SLC25A36 GATAD2B ELFN2 RGS2 TECR CDKN2AIP PLAC8L1 NACAD RUMY4 HROB ARMC3 CIRBP SENP6 NME6 CEP41 SLC23A2 FRMD4B ARL17B SACS PCSK4 SERTAD1 NPLOC4 HEXD EPM2AIP1 ZNF182 STUB1 TRIM5 FBLN2 CRELD1 TANC2 SOCS3 IL6R NECTIN3 YJU2B MAF1 DNAJB9 CDHR3 ENG PMPCA POTEF SLC35F5 EFNA4 BCAN MLX GPD1L DHX37
Column: CAS-115-2947-s001.pdf-137-HSP90B1

Genes (42): FCGRT SPATA13 PKIA MCFD2 ARMCX6 NYAP1 ZFP90 ZBTB9 CLCN6 GIT1 ERO1B ZIC5 TLCD5 TSPAN12 SNX6 PABPN1 UQCRH GLRB TPH1 CD33 SCLT1 CNOT1 PCYT2 CTCF MXD1 DNA2 CCDC39 SNX1 PPWD1 ZNF530 ARHGAP1 RNPEP ERI2 SCO1 COL11A2 PEX11G CNOT4 CERT1 TRIM33 TRAF2 MORN2 AKR1A1
Column: CAS-115-2947-s001.pdf-138-CHAMP1

Genes (43): TSN RAPGEF1 DELE1 CPD RPS6KB1 MAGEA12 MAP3K14 DDX41 ABCA2 SPIN1 ZMAT5 ZNF518A TMEM134 CCNA2 PPT2 OXCT1 DAXX SMC2 ZNF446 SLC25A25 PATZ1 PPP2R2D LHPP CYP39A1 AMOTL2 ASPRV1 EIF2S3 SLC49A4 ZDBF2 HOXC9 ARID4B NCOA5 PNRC1 RAD23B AAMDC HEY2 LARP4 TTPAL RNF139 FYCO1 INTS11 ERP44 PHYHIPL
Column: CAS-115-2947-s001.pdf-139-BABAM2

Genes (44): GOLM2 SMYD3 SERPINB1 RADX PLEKHG4B SNAP25 SWSAP1 NDUFB10 TRIM52 PTDSS2 FHIP2B RPL24 SERPINB9 ZNF555 HNRNPA1 CTDSPL2 ELOB TFR2 NSDHL POLE3 SLC25A20 CSNK1G2 SHC2 EXO5 ERVV-2 LIN28B CCDC191 UBAP2 ASAH2 KCNJ6 PRPS1 TRIM27 RMI2 MPST COG4 MUC1 ANKRD1 PHKA2 TBC1D4 DHRS7B MRPL44 SSH1 ZFPM1 TMEM245
Column: CAS-115-2947-s001.pdf-140-LOC10537

Genes (43): SART3 FBXO36 R3HCC1 ACACA POLR3D SCARA3 ATP11A CYP26A1 NUDT17 SPTAN1 ZMYM6 PASK OTULINL LONRF1 DIS3L2 DDX19A MTCL3 ERICH2 C1orf56 RNGTT ACTR1A FBXO3 UBASH3B METTL17 ZNF215 CNIH1 STK38 TRPC4AP CCPG1 BORA RBL1 OLFM1 LRRC75B RARS1 SAFB TPP2 NTAQ1 ZNF419 SLC35D2 RCOR3 PDIA5 TTC1 ZNF438
Column: CAS-115-2947-s001.pdf-141-C5

Genes (46): PLP2 NPIPB3 EPS8L2 BECN1 EMC2 C1orf162 TRA2A SERPINH1 GOT2 SFMBT1 PC CCDC59 C2orf42 RTKN FAM234B SCHIP1 CRAT CYRIB LRRC8E AK9 ZNF140 CHMP1B MYT1 CBX6 FHL3 PRDM5 MAP7 LIPT2 PIEZO2 SDC2 COA6 NUTM2G PPP2R5B ZNF706 DNAI4 ANKRD12 CFAP210 LAP3 C17orf100 ADNP2 ATP5IF1 ZNF133 TAF10 MSH3 PDPR PID1
Column: CAS-115-2947-s001.pdf-142-NPAP1P5

Genes (45): HERC3 ZFAND2A NDFIP1 UBE2D3 ZNF432 STRIP1 MAN2B1 RAB33B PGF BAD LTV1 HORMAD1 SMARCC2 RNF41 GCLM GPM6A THSD7A CDADC1 HEBP2 NUMBL NALF2 NPHP3 MRPS34 MRPS7 ARL6IP5 SCAND3 PLCD3 MAP4K2 NRSN2 RBM15 ZNF565 H2AC6 MIER1 WTAP WNK2 GAL AMD1 PRODH CISD3 ZNF540 TDRKH ETF1 PANX3 C6orf89 THUMPD3
Column: CAS-115-2947-s001.pdf-143-LOC10798

Genes (43): ADCK5 SMG1 ZNF396 PLIN5 TEFM ZNF628 ZNF226 PIM3 BUD23 E4F1 PQBP1 EBNA1BP2 PDK2 CPAMD8 EYA3 ELF4 FSCN2 MYO18A GPANK1 LAMA2 CYP1B1 SETD4 BCDIN3D IGF2BP1 STAU1 INPP1 RNPS1 RPL22 CYB5R5 CBX8 RIMKLB VPS16 VAMP2 PARK7 ANKRD65 LMNA PAQR3 NRDC ATP5F1C DHRSX ITGA4 APLP1 HNRNPA1
Column: CAS-115-2947-s001.pdf-144-UTP4

Genes (47): WWC3 IGSF9 NUP93 SPDYE12 RABGAP1 RLIG1 CTSO FBF1 MGST3 ZNF33B SYS1 WDSUB1 ZNF214 RAB24 RESF1 ACOT1 TLX2 NPRL2 ARRB2 CLEC4A BRD4 BRIX1 PRIMPOL SYMPK MIEN1 SYNPO2 ARPC1A SP1 WDR5B WDR76 RPP40 HERC1 SLC35B3 IKZF2 SRP68 PRKCD ACYP1 SNCG HBQ1 DDX1 TRIAP1 EML2 PRPSAP1 TUBB2B HERC5 MTHFSD ALDH1B1
Column: CAS-115-2947-s001.pdf-145-EIF1

Paper: PMC11462941 (part 2 of 4)
